Paper: PMC11531655
Source: Rummagene, which extracts columns of genes from supplementary tables. Genes are given as human symbols even where the study used another organism, and not in the table's order.

Column: MCO2-5-e754-s001.docx-0-IRF7_Regulon
Genes (279): DYNLT3, MBOAT1, MYB, ATP1B3, SMPD3, BAK1, DDX60, DBNL, KLF10, TRIM14, ZDHHC12, NLRC5, CCRL2, TTC39A, SERPINF2, PDP1, STK17B, TRIM69, SP140L, NMI, DHX58, CMPK2, CD59, TNFRSF9, RNASEL, G0S2, CFLAR, DNASE1L3, RSAD2, HSD3B7, DUSP5, RNF19B, TAPBPL, FHL3, HLA-A, OAS1, EDEM2, FXYD5, ASL, LTB, MALT1, IFI44L, P2RY14, RILPL2, DTX3L, TPCN2, CXCR3, HDHD3, ASXL2, SP110, IFITM2, HSH2D, ATP1A1, ERP44, BTLA, LILRA4, TNFRSF14, MZB1, TIPARP, EIF2AK2, ST6GALNAC4, OAS2, PML, PSMB8, MAP3K8, TNFRSF17, IRF4, ASB2, HLA-F, MSN, TMEM127, AMIGO2, RUBCN, APOL6, BCL11A, TFRC, OAS3, GSX2, ZYX, IL36R, ARPC2, STAP1, PDE4A, FABP5, SLC2A3, TPM2, CASP4, SLC6A6, HEXB, TET2, ERAP1, IFITM3, SCN9A, IDNK, UBE2D3, FUT7, NFIL3, UPP1, CAPN1, PARP14, NCR3, IFIH1, PARP12, RTP4, ICAM4, ITGA5, GBP4, LY6E, GCH1, SOD2, IFI6, SECTM1, CHIC2, CCL22, ANXA1, JCHAIN, MYD88, BCL3, TAPBP, GBP3, MX2, RAB8B, FAM221B, MAFK, NEMP1, TMEM176A, TRIM56, STARD5, MYO1G, PARP10, ISG15, F11R, DRD4, SLC67A1, PSMB9, CD1C, ARPC4, IRAK1, ZNF600, SIDT1, TRIM21, CLIC3, RELB, SLC50A1, XYLB, CXCL10, ETV3, RIPK2, SOCS3, HERC6, RIGI, GAPT, GBP1, BCL2A1, PIM1, INPP4A, CXCL11, CCR2, CCDC69, S1PR3, BCAT1, TPM4, LACTB, RAB8A, CLIC1, BTN3A3, PLA1A, HERC5, SAMD9, PLSCR1, PITPNM1, ICAM3, TPM3, USP36, IRF1, KRT5, HIVEP1, PLTP, PSME2, IFI16, HLA-B, HELZ2, UGCG, KLF11, VMP1, PACSIN1, GGA3, PLAC8, RAB29, NR4A3, MRPS17, LRRC26, GBP2, GZMB, PPP1R2, ZNFX1, AGPAT2, FOSL2, ADGRE5, IFIT1, IFI35, TMEM71, OASL, WNT10A, LGR6, MBD2, SIL1, HPCAL1, STAT4, SAMD9L, FHIP1A, PBX2, SLC35C1, PIM3, SHISA5, ZBTB46, LDHA, MCOLN2, IRF7, ZFAT, IFI44, ARPC3, KCNA5, STAT1, COL24A1, BTG1, LRRFIP1, BTN2A2, RAP1GAP2, MGARP, RRAS, SPIB, TNFRSF13B, WIPF1, GLIPR2, ZNF385A, SLC18A2, TANK, ACSL5, GLT1D1, XAF1, PRDM1, MX1, TXNDC11, PARP9, CRYM, NDEL1, TCL1A, PTCRA, NAMPT, EPSTI1, VASP, NFKB1, CRIP1, DERL3, NME8, DPY19L1, PHEX, NFE2L2, SLAMF7, S100A10, ATOSB, PLEC, ZC3HAV1, SERPING1, UBE2L6, IFIT3, AMN, TBK1, MROH1, GNS, SH3BGRL3, RPS6KA3, RAB27A, SBNO2, DDX60L, NADK, STX3, B2M

Column: MCO2-5-e754-s001.docx-0-IRF7_Regulon_1
Genes (280): MECOM, NR4A1, BLK, TMEM243, XCR1, IL27, SSR4, SH2D1B, TMEM102, RBM3, PTGDR, SEC14L3, EIF4E3, ANO6, TBC1D1, CPA6, CLEC4G, FBXO33, APOBR, BCL10, JOSD1, EXOSC3, ANKRD42, GALNT6, KLF4, DDX3Y, ATG16L2, HAPSTR1, TRABD2A, CAPN15, XDH, PIGB, SIGLEC1, CLIP1, HLA-DOA, LAIR2, SMU1, NPHP4, PHRF1, ATXN7L3, EGR4, LYVE1, ZNF124, FOXP1, OGFR, HOMER3, ARHGAP27, ERICH1, TSPAN17, MIER1, PDCD1, FBXO38, CASP3, NCOA2, YWHAZ, HHIPL1, NEMP2, N4BP1, SEC61A1, TESMIN, B4GALT4, MGAT1, PLA2G2C, CDH17, EPHX3, CCDC107, RAMP3, CNR2, IVNS1ABP, PSMA8, ACP5, TMEM248, VCX, POPDC2, TESK1, MFSD12, RRP12, UBE2J1, SLC25A19, ITGA6, MORN1, FHAD1, KRT8, AIFM3, CYSLTR1, RAB11FIP5, ZBP1, BFSP2, ATG2A, LUZP1, DNAAF1, FYTTD1, PIP4K2C, TNIP3, ALAS1, PKP2, CD69, FCER2, CYYR1, TMEM229B, ITPR3, CCDC22, LPCAT3, AK8, PCED1A, NUDT3, TNFSF13, PDE4B, ZDHHC24, KLHL15, CDC14A, LIMD1, GNGT2, KCNJ5, LYSMD3, WWP1, MBNL1, MYO5B, GPATCH2L, IL18R1, CHSY1, PANX1, LXN, NOTCH4, MKNK2, FCRL1, UBAP1, DRC11, TEX14, TNFRSF1B, CHST13, NADSYN1, ASB6, PTX3, UBA1, EHD4, FCHO2, ZFAND4, BMAL1, MYCBPAP, ZNRF2, SZT2, CST3, TOR3A, SLC27A4, GPR157, ARHGAP9, CLN8, HGSNAT, ZFP36, TEX264, TEP1, MAP4, SLC68A1, PBX3, CHPF2, PLAGL2, STK40, PTPN7, HAPLN3, ZNF264, CCDC6, BICDL2, TXLNB, ATG5, INTS15, LPO, RHOF, HOXB2, STYX, SPDYA, ZNF296, RHOBTB2, TMBIM1, PCYOX1L, CAMK1, PLD2, TRPS1, ARHGAP29, CFAP61, IFNL1, ADAM8, SDE2, LY6K, NUDT16, P2RY10, VRK1, TXNRD3, BTN2A1, HIC2, BACH1, FCRL3, SLC7A11, AGTRAP, ARCN1, ITIH3, SF3B4, TRANK1, SMPD2, CTDSP2, ATAD2B, TFAP2C, RBM38, ZFAND1, PHKA2, OLFML2A, EBAG9, CCDC71L, LGALS3, CALCOCO2, CTC1, IL18RAP, PRKAR2B, HAUS2, FAM24B, ECHDC2, LYN, MBOAT4, ARHGAP31, C1R, TNFAIP8, SIGLEC11, LRRC43, SH3BP2, LATS2, DGKA, ARHGDIA, SCPEP1, CMTR1, LINGO4, DAZAP2, SFTA2, DKK2, BCL2, FAM20C, PAK1, BMPR2, SNTA1, WDFY2, ANKRD13D, CYP2A6, GALNTL6, CFP, TMEM53, OR51A7, SPINK2, LYPD2, FAM43A, PTGIS, ULBP2, SLC16A1, NXN, FRMD3, DHX37, CSRP2, TAF13, OTULIN, CYP4F22, ZNF366, EHBP1L1, PRSS16, TMEM69, CD70, MAOB, BIRC3, ASB8, MAPK1IP1L, HERPUD1, CITED2, MEPCE, CROT, ASTL, MYL12B, KCTD20, MMP8, PSTPIP1, TAX1BP3, BICD2, PLEKHG6, TPST1

Column: MCO2-5-e754-s001.docx-0-IRF7_Regulon_2
Genes (280): PIEZO1, GPR132, LTF, SFTPD, AOC1, MYH9, GCA, RIPK1, UTF1, PAX5, VDR, CYB5D1, DUSP10, NPIPB11, CYLD, ABCA1, VWA5A, GNG7, SOCS1, MPZL3, TMOD1, DNAJC5, CACNA2D3, MPZL2, ZNF28, TFB2M, CCDC8, CD79B, TTC7A, DENND1B, RMDN2, CTBS, IDO1, SPCS3, IL15, WNT5A, DALRD3, RXRA, CD207, ISG20, OPA3, MAP7D3, CKLF, APOBEC3A, DIAPH1, CEACAM4, TRIP10, PPARD, GPR82, GLA, IRAK4, ERO1A, TMEM107, DNPEP, FCRL2, CASZ1, RORC, GLTPD2, IDO2, C22orf15, TWF2, RELL2, CES3, ZFP36L2, ABHD5, HLA-DRA, TP53INP2, SLC34A2, CEACAM3, ADGRE2, FLOT1, NQO2, ACSF2, AEBP1, MAFF, PARP11, TBX19, NUP62CL, SLC25A25, MSL2, RNPEP, HMGCL, ZNF410, SMPDL3A, POR, C11orf24, FKBP1B, GPR65, IFT25, PCNX1, CPPED1, ADIPOR1, ADAMTS15, USP32, FKBP1A, SERPINB8, NEK11, SYCP2L, CFB, ANKRD29, B3GNT2, ZFP57, GLMP, SLC44A3, CNN2, RPAP3, CXCL9, OSGIN1, SULT1C2, ANTXR2, HM13, CD8A, SORL1, IL7, HLA-DPA1, FAM120AOS, SLC7A5, NRROS, TMEM176B, CTDP1, CPNE8, HLA-DPB1, GPA33, DNAJC13, JUNB, HSPA1A, EPHB4, P2RX5, PFN1, KCTD9, FOXP3, WHAMM, PRKD2, TRAM2, C5AR2, ID2, DNAJC4, PLB1, PLEKHG2, COTL1, APOBEC3H, SLA, FYCO1, HOXB4, ULBP1, STEAP3, STK24, GPCPD1, GNA15, GLRX, LPCAT1, PHF11, MAD1L1, TMEM61, IL4R, HDAC7, AHNAK, PCBD2, ETV7, ATP9B, CD79A, CPNE7, TPRG1L, LIMK2, NPL, SH3GLB1, ZNF214, CREM, ABCD1, GLRX2, LAG3, JSRP1, TRIM47, SDC3, BLVRB, CCDC186, TIGAR, POMC, RUNX3, CNPY4, MRPS6, ARF1, TMEM42, PRICKLE3, CLDN1, ACTR3, TRAF3, ANKMY2, DENND1A, CIB1, MPZ, ANKH, IQSEC1, SCMH1, VCL, SLC30A7, TTC23, LCP1, PSMF1, HACD4, MAP2K3, STXBP2, SSC4D, NCF1, USB1, S100A11, DNAJC14, PTPN2, NUAK2, ZNF629, MOGAT1, SCLT1, FFAR2, IL2RG, SERPINA1, AP1S2, SLC19A1, PVR, RPP25, PROS1, KLHL26, CDH4, SP3, ARL4A, MAP2K1, ZFAND2A, ZFAND6, MAPKAPK3, QNG1, SLFN11, PLEKHM2, CLEC4E, VSIG2, CD1E, MICB, TRAT1, HES1, HEG1, GLS, PFKFB2, GRAMD4, SEMA3E, DOCK6, VRK2, ACAP1, CACNA1F, EVC2, SPAG4, DUSP4, CLEC4F, ETV5, CSRNP1, CASP1, LYST, G6PD, DNASE2B, STK26, HIVEP2, ARHGEF35, FBXO25, HLA-DOB, TEKT3, ATF3, STK38, SLC19A2, ARID3B, FAM3B, CXCL2, SUSD1, CMTM6, PYGL, PKD2L2, CLK3, IL27RA, TNFAIP3, MYCBP, MMP14, ABHD15, FCRL5, HSPB1

Column: MCO2-5-e754-s001.docx-0-IRF7_Regulon_3
Genes (279): PDK3, HS3ST3B1, EIF2AK3, PTBP3, SULT1B1, ABCA7, BAZ1A, RALB, AFTPH, AP5B1, TMSB10, KLHDC7B, FLT3, NIPSNAP3A, POLB, GLB1, TSPOAP1, IL11RA, PATJ, FURIN, IMPDH1, STIM1, STARD4, NSMAF, SERP1, AREG, TSPAN32, OAZ1, QSOX1, ABCC1, ERAP2, CBFA2T3, SDSL, TNIP1, LILRA5, JAML, CCDC9, IFNAR2, DERL1, ICAM1, QTGAL, SPTY2D1, TLR2, AP1S3, APOL3, MVP, ZDHHC7, VILL, CTDSP1, FMNL1, SLC25A24, IL13RA2, BANK1, ENSA, LAMP5, ATP6V1C1, HLA-DQB1, AHR, TNFRSF1A, SAMHD1, C9orf72, COL8A1, DPEP2, SNPH, GPR75, PPM1J, PRSS12, PTPRE, MOV10, AFAP1L1, GSTK1, INPP5F, ADAR, BHLHE40, SP100, RAP1B, SNX10, TES, INSIG1, TAGLN2, EPS8L1, CD44, MCTP1, KIAA0513, PODXL, PACS1, TSPAN4, YBX3, SH2D3C, TAP1, KCNG2, CSTB, ERGIC1, TRIM25, CCR3, STK38L, ZFAND5, CD55, SLC20A1, FBXO6, CFAP90, SELL, IL17RC, SLC25A37, PPM1M, PPIC, HTATIP2, CSF2RB, S100A16, PTGER4, LY9, ZNF217, SLC25A43, PNOC, SLC15A4, TLE3, FAM111A, C20orf96, RHOQ, TTC38, CNEP1R1, PLP2, LRP10, SLC39A1, TMEM234, RASSF3, SPSB2, DCAF6, PNP, CMTM3, BATF3, SNAI1, ZBTB32, AMPD2, NAAA, SLA2, GPR183, POU2AF1, ELL, SLC12A3, GALNS, MICALL2, YIPF1, P2RX1, RNF149, SDCBP, ANGPTL1, LTBP1, PCDHGA12, SLC9A1, NEDD9, PTEN, DNM1, PSME1, MOB3A, SNX20, NAPRT, IGLL5, ADARB1, PRKAG2, ETF1, HOXA1, UBXN11, TOMM40L, HESX1, CIMAP1B, SUMO3, NECTIN2, BTN3A2, HECA, GNPTAB, NRP2, TRERF1, STAT6, EZR, SLC25A30, PSTPIP2, PRMT2IP, APOL1, SEL1L3, CHMP1B, RBCK1, AIM2, NBEAL2, HOXB3, MIA, USP18, CD48, CLEC10A, SLC35F3, MTHFS, DNAJA1, ITGA4, MMP23B, RFTN1, IL1R1, CD300E, NFATC1, RAC2, COMTD1, LTK, PTK2B, SULT1A1, TICAM1, PDXK, RHOA, RGS2, IFIT2, LASP1, ERN1, HMGB2, ATP2B1, ARID5A, KCNK17, NOD1, CLMB, MBOAT7, RIT1, MSL3, CAV2, MAPKAPK2, ESR2, ASIP, NFE2L3, PTPN1, RHOH, ZDHHC3, VSTM1, CYB5R1, TAP2, TBC1D8, TMEM214, GADD45B, SEMA7A, UTRN, NFKB2, CCDC183, CRTAP, SPN, SPIDR, SYS1, LAMP3, MAP3K7CL, EMP3, ACAP2, GOLPH3, UFSP1, RAB3D, CCND3, TMCO4, MLKL, BCL2L11, SIK1, SIT1, HES4, IL10RB, YPEL5, OPN3, RNF213, LAD1, PRMT9, OXT, VMO1, LITAF, RNPEPL1, BRI3, SHBG, HUS1, GRIP1, CLIC2, SCT, PPCS, MYL12A, DUSP2, EPHB6, RNF144B, PLIN3, ACOT9, BTN3A1

Column: MCO2-5-e754-s001.docx-0-IRF7_Regulon_4
Genes (279): ADAM17, FOXJ1, GSAP, RUFY1, SERGEF, PUS10, PLEKHF2, MED26, SOAT1, RPN1, UBC, PPFIA1, RNF43, ARFRP1, PIK3R5, SLC16A5, LILRB2, CDC42EP3, NACA, THEM6, MYL11, CXCR4, FSBP, STK10, ALDH3A1, CTF1, CD72, APOL2, ACSL1, IRF2, AP4E1, EML3, PLXNA3, CADPS2, SIRPG, PRPH, FBXW5, RGS16, ZDHHC5, TFE3, RHEBL1, ST14, NEURL1, FGGY, CAPNS1, EAF2, IDH1, GPR84, ENY2, PIGZ, DAPK1, PIM2, MYL5, WDR55, DENND4A, ZCCHC2, PNRC1, TRAF7, NUDT6, GATA3, ICOS, FBXL19, HEBP1, EIF2AK4, PRPS2, C22orf42, TMEM255B, CD163L1, PATL2, ICOSLG, TNIP2, CALHM2, PTGR1, SPOPL, LRRC25, WDR26, DSG2, MED30, SPRYD3, SNRK, SMCHD1, PDE6G, ITGB4, KCNMA1, UBA7, ARL13B, KIAA0753, SLC6A16, PPP1R18, PPTC7, ECM2, CDK2AP2, CAPZB, MAPK7, MYADM, TRPM4, LIF, PHYKPL, SLC37A1, RNF212, SLC22A4, EPAS1, YDJC, HK2, CNOT6L, GSDMD, RIC1, MNMIP1, TIFAB, KLHDC8B, PLAUR, EIF4EBP2, TTC32, SIRAL2, N4BP2L1, IL1B, TRIM22, CLEC2B, RAB35, SIRPB1, YWHAB, HAS1, ARRDC1, ERLIN1, MELTF, RUSC1, NFKBIB, ZNF18, TESPA1, TLN1, SLC25A20, AP2A2, CXCR5, NOTCH2, OXSR1, COPB1, KCNF1, RYBP, SESN2, RAB31, DSE, TPMT, STAT3, ETS2, KIF3C, CD40LG, NIT2, ACSM3, PTPRCAP, ANO9, STK3, MEI1, HS3ST4, ACKR3, CD6, HECTD2, FAM117B, SPATA2L, TNFSF15, EMP2, VAV1, EVA1C, GATM, SPAG1, THBS1, GPR155, NFE2L1, KRT36, CHD1, RAB11FIP1, E4F1, FFAR3, MCTS1, LRRC2, R3HDM4, DVL3, PHC3, MBNL3, NLRP12, ARHGEF3, MDFIC, CXorf38, EFHD2, IQSEC3, ACTN1, AQP3, RASGRP2, GGA2, FAM78B, VPS37C, BANP, GRK5, PPP3R1, JMJD1C, APRT, SKAP1, EPS8L2, LRG1, ZNF525, CTNS, CD300C, PADI4, COX17, NECAP2, SAP30, PTTG1IP, BST1, RSPH9, MOB1A, MOCOS, WASL, PPIF, ITPKB, PRR15, WHR1, GLE1, PANK2, ZNF468, EDA, UTP23, CAT, EFR3A, ATG7, CLEC4A, ETV6, TBC1D23, EHHADH, UPK3A, VSIG10L, CGGBP1, NLN, RAP2B, ZNF354A, SETD1B, CCT6A, COQ7, HTRA1, COQ10B, ACOT4, DEDD, HEATR3, CCR7, PNPLA2, KIAA0040, GBP5, VAMP4, APOBEC3F, ADAMTS17, IFFO2, PDE7A, ZG16B, DEFB1, KCNAB2, CCDC159, CTNNBL1, GREP1, CSTA, ARFGAP3, FAR2, ADGRG5, ANXA2, RPA3, MCCC1, ACSL4, ATP6V1F, SLC25A32, ZNF215, JAK3, MTMR14, JAZF1, GMPR, CNGA3, SLC38A4, ADGRG3, SMIM12, TMEM222, HGF, ZNF331, TRPV2

Column: MCO2-5-e754-s001.docx-0-IRF7_Regulon_5
Genes (279): MFNG, RPS6KB2, MICAL2, SEC31A, SACK1G, ZCCHC10, MAPRE1, PLIN5, TXNL4B, GPR18, FTCDNL1, PLXNC1, BCAM, ZNF33B, ATP8B1, FOLR3, LGALS8, S1PR4, COMMD9, ADAMDEC1, TGIF1, SPG11, PERP, RASSF8, IL1RN, BRWD3, FTH1, MCEMP1, CCSER1, RALGAPA2, SLC9A7, OMA1, CFI, CD58, FGFRL1, FAS, ROCK1, C1RL, PRELID2, ABCC6, MTCP1, HBEGF, NRBF2, REL, SLC71A2, IVD, GALNT3, ZRSR2, HMGA1, ZNF699, MTM1, ADTRP, EDEM1, MYO15A, ULK4, ARF6, FES, SHKBP1, NOL6, AMDHD1, ACOX2, CD209, SNX9, DISC1, LSMEM1, S100A12, SYNE3, PDXDC1, AAGAB, CD300A, PDK1, WDR45, OR52K2, PSMB10, GCSAM, NRIP3, E2F4, ABRA, TBC1D16, CORO2A, LEMD2, ZNF277, MT1E, MR1, CTSK, IDH3A, PDCD10, CD81, TBC1D10C, ATP11C, C2CD4A, IQGAP2, CCNYL1, F8, MLF1, TMEM39A, PCK2, JAK1, NIPBL, ZNF622, ZNF782, PRAM1, APTX, FAM117A, CCL13, BASP1, IRF8, S100A6, SWAP70, GYG1, PPP1R15B, RCOR1, ANXA11, TRIM5, SIGIRR, PARP3, DDX21, GPAT3, SPPL2A, RECK, MAN1C1, UBE2B, SLC35F5, HDAC9, CALCB, SRGN, NTRK1, DAP, GK5, IFT57, SLC30A3, GALNT10, ZNF394, FOSL1, CDV3, ALG6, NR4A2, CD3E, AKAP13, GMPPA, C12orf75, DTNBP1, NOD2, KYNU, ABCB8, NUMBL, CTNNB1, PPP1R12A, PUS1, PCGF5, TMPO, CEP135, LILRB3, APOBEC3C, GABARAPL1, WDSUB1, CHKB, PPP2R5A, EID3, SYT12, NHLRC4, TECPR1, P2RY2, KLHL5, NAPA, COBLL1, POLD1, CMIP, SLC2A4RG, HOXB6, CCDC57, LCP2, RUFY4, ADGRE3, EEF1D, SEMA4A, FCER1A, FAM181A, SCN4B, NUB1, PITPNA, TAF12, CBLN3, CHML, TAB2, GSR, MAP1LC3B, PF4, CATSPERB, SQSTM1, ZNF267, SERPINB1, ITPKC, SNRPB, DYRK1A, CRTAM, KIF16B, KMO, MYO5C, ARL5B, LIPN, DNAJC5B, MEFV, SEC24D, CIITA, NR1H2, CD244, RILP, SHQ1, TOP1, APOBEC3G, ZNF672, FAM114A1, UBXN10, PARM1, ANKRD37, RCAN1, MFSD11, OXGR1, ARL5C, CD200R1, DUSP22, KDM6B, SKI, TAOK3, GDPD5, ARRDC4, SLC12A7, LDAF1, CHFR, UBALD2, PIK3CG, PCP2, STX18, CYB561A3, ZNF641, MS4A1, ATP6V1B2, MACC1, SLC35A2, NEFH, TMEM150A, CUL7, TMEM63B, ADAMTS3, P4HA2, PHTF1, RELT, MAP3K1, CDH23, IL1R2, CD19, EFHC2, CAST, RUNX2, PHLDA2, FRMD4A, GZMM, EML4, SLC26A8, PLS1, ABRACL, CSK, GTF3A, TDRD7, S100A13, MPEG1, DPAGT1, ASAP3, EXOC4, MAP1LC3A, ATAD3C, UEVLD, ADGRE1, FAM20A, AZIN1, FKBP5, ZNF888, NIPAL2

Column: MCO2-5-e754-s001.docx-1-Subtype_typing_gene_sets
Genes (27): SDSL, PSMB8, CAPN15, SHKBP1, CIMAP1B, QTGAL, HES4, NLRC5, TPM2, CD44, HLA-B, HLA-A, SBNO2, ABCA7, PARP10, TLE3, COMTD1, HLA-F, GBP2, HOXB2, HOXB3, EPS8L1, DRD4, MOV10, SIL1, MIA, VMO1

Column: MCO2-5-e754-s001.docx-1-Subtype_typing_gene_sets_1
Genes (27): UBA7, C1R, AKAP13, PLXNA3, AK8, DVL3, DOCK6, FOXJ1, TNIP2, AEBP1, PSTPIP1, ZNF296, HM13, EEF1D, TRAF7, SH3BP2, EML3, OGFR, CTNNBL1, PCED1A, MAPK7, ITGB4, HAPLN3, SPATA2L, DNAAF1, EHBP1L1, SEC61A1

Column: MCO2-5-e754-s001.docx-1-Subtype_typing_gene_sets_2
Genes (27): MMP14, PRKD2, MAD1L1, IRF7, ABCD1, ACSF2, PRPH, LTF, PUS1, CCDC57, PIEZO1, POLD1, PLEKHG2, ZYX, TSPAN4, MICALL2, ASIP, PTPRCAP, TRIM47, POR, FAM20A, BCAM, MMP23B, UBALD2, SLC2A4RG, GSDMD, GMPPA

Column: MCO2-5-e754-s001.docx-2-Prognostic_model_gene_sets
Genes (16): QTGAL, ABCD1, CAPN15, CD44, EEF1D, AEBP1, ZYX, AK8, DNAAF1, FAM20A, UBALD2, DRD4, C1R, EPS8L1, FOXJ1, COMTD1

Column: MCO2-5-e754-s001.docx-2-Prognostic_model_gene_sets_1
Genes (15): MIA, POLD1, LTF, MICALL2, PCED1A, PARP10, PRKD2, PSMB8, TNIP2, CIMAP1B, PTPRCAP, PSTPIP1, TSPAN4, NLRC5, PLXNA3

Column: MCO2-5-e754-s001.docx-2-Prognostic_model_gene_sets_2
Genes (15): GBP2, SDSL, IRF7, SEC61A1, HLA-A, SHKBP1, GSDMD, ITGB4, HES4, SBNO2, HOXB3, HLA-F, SLC2A4RG, HLA-B, HOXB2
